Source: Rummagene, which extracts columns of genes from supplementary tables. Genes are given as human symbols even where the study used another organism, and not in the table's order.

Genes (5): AKAP6, CELSR1, GSE1, STOX2, TENM3
Column: Table1.xlsx-A-Unnamed_1

Genes (5): AKAP6, GSE1, PHACTR1, STOX2, TENM3
Column: Table1.xlsx-B-Unnamed_1

Genes (8): BMERB1, DTWD2, FLT1, FOXP1, GLB1L3, GNA14, LY75-CD302, XKR4
Column: Table1.xlsx-E-Unnamed_1

Genes (5): GRIA1, PDPN, RDH8, RPH3AL, ZPBP
Column: Table1.xlsx-F-Unnamed_1

Genes (7): CPEB4, KAZN, SASH1, TM7SF3, TMEM178B, TMEM263, XYLT1
Column: Table1.xlsx-G-Unnamed_1

Genes (7): GFI1, SLC24A4, SPCS3, TBX4, USH2A, ZDHHC19, ZNF766
Column: Table2.xlsx-id592-Unnamed_1

Genes (6): ACAP1, CSMD1, MYO16, MYPN, SDK1, ZNF385B
Column: Table2.xlsx-id504-Unnamed_1

Genes (5): CACHD1, CCDC171, PPP2R2A, PRKN, PTPN12
Column: Table2.xlsx-id502-Unnamed_1

Genes (5): CATSPERE, CCDC148, DTNA, NAV3, TBC1D22A
Column: Table2.xlsx-id573-Unnamed_1

Paper: PMC11629706
